Paper: PMC8456780 (part 6 of 10)
Gene lists read by software from the paper's tables and supplementary files (Rummagene). Names were converted to human gene symbols, whatever the organism studied; row order is not kept.

Column: mmc7.xlsx-cl18_ABM_vs_other_tissues-Supplemental_Table_6_Significantly_upregulated_genes_for_each_tissue_per_cluster_related_to_STAR_Methods_Quantification_and_Statistical_Analysis
Genes (165): ABCG1, ACBD5, ARL8A, ASB8, ASXL1, ATAD2B, ATOSA, B4GALT1, BCL7C, BEX2, BRAF, BRCA2, BRD1, BTAF1, BTG3, CASP8, CBX4, CCNY, CDC14A, CEP85L, CHML, CHPT1, CHST11, CLEC2B, CNOT8, COG3, CORO7, CPT1A, CREB3L2, CREBBP, CREBRF, CSF2RB, CSGALNACT2, CSNK1E, CUL5, CYLD, DDX39B, DEDD2, DNAJB14, DUSP5, DYRK1A, EIF2AK2, ESCO1, FBXO3, FOXJ3, FYTTD1, GAB1, GABARAP, GALNT2, GINM1, GNA12, GRAMD1B, HAUS3, HBP1, HES6, HIVEP1, HTT, IER5, IGF2R, IL10RA, IL6ST, IRAK1, IRF4, KCMF1, KCNK17, KLF9, KLHL24, KMT2B, LDAF1, LMO2, LPIN1, LRRC75A, MAD2L2, MBD2, MED13, MED23, MEF2D, MEX3C, MGAT4A, MOB1B, MPRIP, MYO9B, N4BP2L1, NFKBIZ, NRAS, OSGIN2, PALD1, PAXBP1, PCGF5, PCIF1, PHC3, PIK3CG, PLAUR, PNPLA2, PPM1A, PRKAR2B, PTGER4, PTMS, PXK, QKI, RAB21, RANBP9, RAP2B, RASSF5, RBM34, RBM38, RC3H2, RESF1, RFLNB, RFTN1, RHOBTB3, RICTOR, RIOK3, RIPK2, RLF, RNF144B, RNF145, RNF166, RNF4, RP9, SDE2, SETD7, SFSWAP, SH3BP5, SH3GLB2, SIK3, SLC15A4, SLC20A1, SLC25A28, SLC2A4RG, SP3, SPPL3, SSH2, ST3GAL5, STX12, SYAP1, TAMALIN, TAPT1, TBC1D15, TBC1D2B, TET2, TGFBR2, THEMIS2, THUMPD2, TIMP2, TLK2, TNFRSF1B, TP53BP2, TRAPPC10, TRIM8, TSPYL2, UBE2Q2, USF3, USP3, USP7, UTY, WDR26, WHAMM, ZBTB10, ZBTB7A, ZEB1, ZFAND2A, ZNF652, ZNF711, ZNF787

Column: mmc7.xlsx-cl19_eFL_vs_other_tissues-Supplemental_Table_6_Significantly_upregulated_genes_for_each_tissue_per_cluster_related_to_STAR_Methods_Quantification_and_Statistical_Analysis
Genes (280): A2M, ABCD4, ABI2, ACKR5, ACP2, ACP5, ACSM3, ADD3, ADGRF5, ADGRL4, ADM, AKAP12, AKAP19, ALDH9A1, ANGPTL4, AP1S2, AP2A2, APLNR, ARHGAP29, ARMCX6, ARPC1A, ATP1B1, BCAM, BCAP29, BEX1, BLCAP, BNIP3, C14orf119, CALCRL, CALD1, CAPN2, CAST, CAV1, CAV2, CCDC50, CCL23, CCND1, CCNL2, CD14, CD151, CD320, CD36, CD40, CD93, CDH5, CDIPT, CETP, CHCHD10, CHMP5, CISD1, CLDN5, CLEC14A, CLEC1B, CLEC4M, CNN3, COL4A1, COL4A2, COL6A2, COPZ1, CRIP2, CRTAP, CTNNA1, CTNNAL1, CTSA, CTSB, CTSL, CXCL16, CYYR1, DAAM1, DAB2, DGKZ, DLC1, DNASE1L3, DUSP5, DYNC1I2, ECI2, ECM1, ECSCR, EFEMP2, EFNA1, EFNB1, EHD3, ELK3, EMCN, EMILIN1, ENG, EPAS1, ESAM, ETS1, F2R, F8, FAM107B, FCN2, FCN3, FERMT2, FEZ1, FGF23, FLT1, FNTA, FRMD4A, FRMD4B, FRZB, FXYD6, GIMAP4, GJA4, GTF2H5, H1-0, H2BC21, HACD3, HAPLN1, HBA1, HBA2, HBG2, HIBCH, HPCAL1, HSPG2, HYAL2, ICA1, ICAM2, IGFBP2, IGFBP3, IGFBP4, IKBIP, IL33, IL6ST, IMP3, INPP1, ITSN1, KCNK6, KDR, LDB2, LGMN, LIMA1, LPAR6, LSM6, LYVE1, MAF, MAP1LC3A, MAP3K11, MCAM, MEIS2, MFNG, MGAT1, MID1, MMRN1, MMRN2, MRC1, MRPL14, MRPL17, MRPL27, MRPS5, MS4A6A, MT2A, MTSS1, MVB12A, MYCT1, MYO10, NAA10, NDRG2, NDUFA8, NFIB, NHERF2, NID1, NOSIP, NOSTRIN, NOTCH4, NPL, NPR1, NR2F2, NRP1, NRP2, NTS, NUMB, OAZ2, OIT3, OSTF1, OXA1L, P2RX4, PARVB, PCDH12, PCDH17, PDHB, PDIA4, PDIA5, PDLIM1, PECAM1, PHACTR2, PIGT, PLAAT3, PLK2, PLPP3, PLTP, PLVAP, PON2, PPFIBP1, PPIF, PPP1R14A, PROCR, PRRT2, PSMC2, PTPRB, PVALB, PXDN, RAB10, RALB, RAMP2, RASGRP3, RBP1, REEP5, RELN, RER1, RGL2, RNF145, ROBO4, S100A11, S100A13, S100A16, SCARB2, SCARF1, SEC13, SERPINH1, SGK1, SH3BP5, SH3GL1, SH3TC1, SHC1, SLC27A3, SLC35A1, SLC39A1, SLC40A1, SLC44A2, SLC7A7, SLC7A8, SLC9A9, SMAGP, SMIM30, SMTN, SNAP23, SNRK, SNX5, SPATS2, SPATS2L, SPG7, SRGAP1, SRPX, STAB1, STAB2, SYAP1, TAF11, TAX1BP3, TCIM, TCN2, TEK, TFPI2, TGFBR2, TGM2, TIE1, TIMP3, TINAGL1, TM2D2, TM4SF1, TM4SF18, TMEM106C, TMEM255B, TMEM37, TMEM88, TPST2, TRAPPC2L, TRIOBP, TSC22D4, TSPAN4, TSPAN7, TUBB6, TXNDC17, UACA, UGCG, VAMP3, WWTR1, YIPF3, ZNF503

Column: mmc7.xlsx-cl19_FL_vs_other_tissues-Supplemental_Table_6_Significantly_upregulated_genes_for_each_tissue_per_cluster_related_to_STAR_Methods_Quantification_and_Statistical_Analysis
Genes (22): ATF3, C1QTNF4, CD53, CD69, CKS2, CXCL8, CYTL1, DDIT3, DEPP1, DNAJB1, DNAJB9, FCGR2B, HBEGF, HSPA1B, HSPH1, IFT43, MAFF, PLAC8, PRSS57, SPINK2, TSPYL2, ZFAND2A

Column: mmc7.xlsx-cl19_FBM_vs_other_tissues-Supplemental_Table_6_Significantly_upregulated_genes_for_each_tissue_per_cluster_related_to_STAR_Methods_Quantification_and_Statistical_Analysis
Genes (64): AHNAK, ANKRD28, ANXA1, BTG2, C1QTNF4, CCN1, CD37, CD44, CD52, CD53, CD74, CFAP20, CORO1A, CSF3R, CSRNP1, CTSC, CXCL2, CXCL3, CXCL8, CYTL1, DLK1, DNAJB1, DNAJB9, EMP1, FABP5, GTPBP4, HEXIM1, HLA-DMA, HLA-DPA1, HLA-DPB1, HLA-DRA, HSPA1B, ICAM3, IDS, IGLL1, IQGAP1, IRF1, LGALS1, LRBA, LST1, MAFF, MBNL1, MEST, MPC2, NEU1, NREP, PIM1, PLP2, PMAIP1, PNP, PRSS57, PRTN3, PTPN2, PTX3, REL, RGCC, RGS2, S100A4, SELL, SERTAD1, SPINK2, SPN, SPRY1, SRGN

Column: mmc7.xlsx-cl19_PBM_vs_other_tissues-Supplemental_Table_6_Significantly_upregulated_genes_for_each_tissue_per_cluster_related_to_STAR_Methods_Quantification_and_Statistical_Analysis
Genes (568): ABHD14B, ABHD17A, ABHD2, ABLIM1, ACAP1, ACSS1, ADGRE5, ADK, ADNP, AFF1, AFF3, AGO2, AGO4, AGPAT2, AHNAK, AKAP8, AKNA, AKR1C3, AKT1, ALCAM, ALYREF, ANGPT1, ANKRD13D, ANKRD28, ANKRD44, ANTKMT, ANXA1, APBB1IP, APOBEC3C, APOBEC3G, AREG, ARHGAP15, ARHGAP22, ARHGAP30, ARHGAP4, ARHGAP45, ARHGAP9, ARHGEF6, ARID2, ARIH1, ARMH1, ATAD2, ATAD5, ATIC, ATP8B4, AVP, BCAS4, BCL11A, BCL7A, BCL7C, BCR, BEX2, BIN2, BOD1L1, BRCA1, BRD4, BRI3BP, BTAF1, BTK, C16orf54, C1QTNF4, C1orf162, CAPG, CAPNS1, CARD19, CARS2, CASP8, CAT, CBFA2T3, CCDC125, CCDC152, CCDC171, CCDC57, CCDC6, CCDC88C, CCM2, CCNB1IP1, CCND3, CD300A, CD37, CD44, CD48, CD52, CD53, CD69, CD74, CD84, CDC42SE2, CDCA7, CDCA7L, CDK13, CDK6, CDV3, CEBPA, CELF2, CEP57, CERS6, CFAP36, CFAP68, CHML, CHPT1, CHST11, CKAP2, CLDN10, CLPTM1L, CMSS1, CNTRL, CORO1A, CPT1A, CRCP, CREBRF, CRYGD, CSF3R, CSK, CSNK1G2, CTDNEP1, CTSS, CTSW, CTSZ, CUX1, CXCR4, CXXC5, CYFIP2, DCAF16, DCUN1D1, DDHD1, DDX42, DEAF1, DKC1, DMAC2L, DNAJC21, DOCK2, DOCK8, DPP7, DPPA4, DRAM1, DST, DUS1L, DUSP10, DYNLT5, EAF2, ECI1, ECSIT, EFHD2, EIF2AK4, EIF3B, EMID1, ENTR1, EP400, EREG, ESYT2, ETV6, EVI2B, EVL, EXOSC6, FAM117A, FAM13B, FAM216A, FAM89B, FDFT1, FEN1, FLNA, FLT3, FMNL1, FOXK1, FOXN3, GALNT1, GAMT, GAPT, GIGYF1, GLIPR1, GLS, GNA15, GNAQ, GNPTAB, GOLGA8B, GPSM2, GRB2, GRK2, GSE1, GSPT1, GTPBP6, GUCY1A1, H1-10, H1-3, H1-4, H2AC20, H2AC25, HACD4, HCLS1, HCST, HDDC2, HDGF, HDGFL2, HEBP2, HELLS, HEMGN, HEXD, HLA-DMA, HLA-DMB, HLA-DPA1, HLA-DPB1, HLA-DRA, HLA-DRB5, HLA-F, HNRNPAB, HNRNPL, HOPX, HOXA10, HSH2D, HYI, IAH1, ICAM3, IFI27L2, IGLL1, IKZF1, IL18, IL1B, IL2RG, IMPA2, ING5, IQCB1, IQGAP2, IRAG2, IRAK1, IRAK3, IRS2, ITGA4, ITGB2, ITPR2, JADE1, JARID2, KAT6B, KAT7, KCMF1, KCNAB2, KDM1A, KIAA0930, KIF2A, KLF13, KLF9, KLHL23, KLHL6, KPNA4, L3MBTL2, LAGE3, LAIR1, LAPTM4B, LARP1, LARS1, LAS1L, LAT2, LCOR, LCP1, LDAF1, LGALS9, LIG1, LKAAEAR1, LMO2, LNPEP, LPIN1, LRPPRC, LRRC58, LRRC75A, LRRFIP1, LSM12, LSP1, LST1, LYL1, LYZ, MAN1A1, MAP2K2, MAP3K20, MAP3K4, MAP7, MAPK14, MAPKAPK3, MATK, MAZ, MBD2, MBOAT7, MBP, MCCC1, MCM2, MCM3, MCM4, MCTP2, MCUB, MDFIC, MED13L, MFSD12, MGLL, MGST1, MIS18BP1, MLLT3, MMUT, MPG, MPHOSPH9, MPO, MRE11, MSH2, MSH6, MSI2, MSRB3, MT-ATP8, MT-ND6, MTA1, MTPN, MTURN, MYB, MYCBP2, MYH9, MYO1F, MYO1G, MYO9B, MZB1, N4BP2, N4BP2L1, NAALADL1, NCKAP1L, NCOA7, NCOR2, NDUFAF6, NFX1, NHERF1, NIBAN1, NKG7, NMRAL1, NOLC1, NOP14, NPW, NREP, NRIP1, NUB1, NUDT1, NUMA1, NUP88, OCIAD2, OGT, OLA1, OPTN, OSBPL8, OXCT1, PABPN1, PAWR, PAXBP1, PBXIP1, PDCD4, PDCD7, PDE7A, PDS5A, PDZD8, PEMT, PFKP, PHF10, PHF3, PHF6, PIGBOS1, PIK3R1, PKN1, PLAAT4, PLAC8, PLAGL1, PLCB1, PLCG2, PLEK, PLEKHA3, PLEKHO1, PLP2, PM20D2, POLE3, POU2F1, POU2F2, PPA1, PPIP5K2, PPP1CB, PPP1R14B, PPP2R5C, PPP4R3A, PPP6R1, PRAM1, PRKACB, PRKCB, PRKDC, PROM1, PRPF8, PRSS57, PSMB9, PTEN, PTGER2, PTGER4, PTPN1, PTPN11, PTPN6, PTPN7, PTPRC, PYCARD, PYGL, QRSL1, R3HDM2, RAB11FIP1, RAB21, RAB32, RAB34, RAB37, RAB3IP, RABGAP1, RAC2, RALBP1, RANBP9, RBBP6, RBL2, RBM15B, RCC1L, RCC2, RCSD1, REC8, REL, REST, RGS10, RHOH, RILPL2, RIOK3, RNASEH2B, RNASET2, RNF125, RNF126, RNF130, RNF168, RNF169, RNF19A, RNF220, RNPC3, RPS6KA1, RPS6KA3, RRP1B, RUFY1, RUNX1, S100A4, SAP30, SATB1, SDE2, SELL, SEPTIN6, SETD2, SF3A1, SGF29, SIN3A, SIPA1, SLA, SLC25A28, SLC25A29, SLC2A4RG, SLC30A9, SLC35E1, SLC36A4, SLC38A1, SLC39A3, SLK, SMAP2, SMARCA2, SMARCC1, SMC1A, SMC2, SMCHD1, SMG6, SMIM19, SMIM24, SMIM3, SOD2, SORL1, SP3, SPECC1, SPEN, SPI1, SPIN1, SPINK2, SPN, SPNS3, SPPL2B, SRGN, SSBP4, STAG2, STK17B, STK24, STK4, STRN3, STT3B, STUB1, SUN2, SUZ12, SYK, SYNGR1, SYTL1, TACC3, TAF10, TAF15, TAOK3, TAP1, TARBP1, TASL, TBXAS1, TES, TESPA1, TFDP2, TFRC, TGFBRAP1, THAP7, THOC1, TLE5, TLK1, TMEM220, TMIGD2, TMX4, TNFSF13B, TNRC18, TOP1MT, TOP2B, TOPBP1, TP53I13, TRABD, TRAF3IP3, TRAF5, TRIM22, TRIM24, TRIM73, TSPAN32, TSPYL1, TSPYL4, TSR3, TSTD1, TTC32, TTF2, TXNL4A, TXNRD1, UBAC1, UBALD2, UBE2G2, UBE2M, UBE2S, UBR2, UBTF, UCP2, URI1, USF2, UTP18, UTP4, VAV1, VEGFB, VMA21, VMA22, VPS13C, WAPL, WAS, YBX3, YDJC, YLPM1, YPEL3, YRDC, ZBED3, ZDHHC24, ZFTRAF1, ZFX, ZNF439, ZNF639, ZNF770, ZNF787, ZNRF1

Column: mmc7.xlsx-cl19_ABM_vs_other_tissues-Supplemental_Table_6_Significantly_upregulated_genes_for_each_tissue_per_cluster_related_to_STAR_Methods_Quantification_and_Statistical_Analysis
Genes (524): ABHD14B, ACAP1, ACBD3, ADAM28, ADNP, ADNP2, AGPAT2, AHNAK, AKAP8L, AKR1C3, AKT1, ALCAM, ALDH1A1, ALYREF, ANGPT1, ANKRD13A, ANKRD13D, ANKRD28, ANXA1, AP1G1, AREG, ARHGAP22, ARHGAP4, ARHGAP9, ARID5A, ARMH1, ARRDC2, ATF7IP2, ATOSA, ATP13A3, ATP2C1, ATP8B4, AVP, BCL11A, BCL2, BCL3, BCL7A, BCL7C, BCR, BEX2, BIN2, BOD1L1, BRCA2, BRD1, BRI3BP, BSPRY, BTG2, BTK, C12orf75, C16orf54, C1orf162, C3orf38, C9orf78, CARD19, CARS2, CASP8, CBLL1, CBX6, CCDC57, CCNB1IP1, CCND2, CD37, CD44, CD52, CD69, CD74, CDADC1, CDC42SE2, CDC73, CDK6, CDKN2D, CDT1, CDV3, CEBPB, CEBPG, CELF2, CENPH, CFAP68, CGAS, CHAF1A, CHD1L, CHML, CHPT1, CHRM3, CHST11, CLEC11A, CLU, CNN2, CNST, COQ8A, CPPED1, CPT1A, CRYGD, CSF3R, CSGALNACT2, CSNK1E, CSNK1G2, CSNK2A2, CTDNEP1, CTDSPL, CTSS, CTSW, CTSZ, CUL3, CUX1, CXCR4, CXXC5, CYB5R4, CYFIP2, CYLD, CYTH1, CYTIP, DAZAP1, DCAF16, DDIT3, DDX6, DENND5A, DHRS4, DNAJB1, DNAJC21, DOCK2, DPP7, DPPA4, DUS1L, DUSP10, DYNLL2, DYRK1A, EAF2, ECI1, EFHD2, EIF2AK2, EIF3B, EMID1, EREG, ETF1, ETV6, EVI2B, EXOSC6, FAF1, FAM117A, FAM169A, FAM228B, FAM76B, FBRS, FES, FLT3, FMNL1, FNBP1, FOSL2, FOXK2, GADD45A, GALNT1, GLIPR1, GLRX5, GLS, GLTP, GNA12, GNA15, GOLGA8A, GPSM2, GRK2, GSK3A, GTPBP6, GUCY1A1, H1-10, H1-3, H1-4, H2AC25, HAPSTR1, HAUS2, HDGF, HEBP2, HLA-DMA, HLA-DPA1, HLA-DPB1, HLA-DQA1, HLA-DRA, HNRNPA1L3, HNRNPAB, HNRNPL, HOPX, HOXA10, HOXA9, HOXB2, HSH2D, HSPA1B, HSPH1, HTATSF1, HUS1, ICAM3, IDS, IER5, IFT57, IGLL1, IKZF1, IL18, IL1B, IMPA2, INAFM2, ING2, INO80, INO80D, IRAK1, IRAK3, IRF1, IRF2BP2, ITGA4, JAK3, JARID2, JMY, JOSD1, KAT7, KCMF1, KCNAB2, KDM1A, KDM6B, KHSRP, KLF10, KLF13, KLF9, KLHL24, KMT5A, KPNA4, LAPTM4B, LAT2, LCP1, LDAF1, LGALS9, LIMS1, LITAF, LKAAEAR1, LPIN1, LRRC37B, LRRC75A, LRRFIP1, LSM12, LST1, LYL1, MAML3, MANBA, MAP2K2, MAP3K8, MAP7, MAPK14, MAPK8, MAPKAPK2, MAPKAPK3, MATK, MAZ, MBD2, MBNL1, MBOAT7, MBP, MCM4, MCRIP2, MCTP2, MCUB, MED13, MED23, MEF2D, MEX3C, MGAT4A, MGLL, MGST1, MIF4GD, MIS18BP1, MLLT3, MPRIP, MSI2, MSL2, MSRB3, MT-ATP8, MTHFD2, MTPN, MTURN, MUTYH, MXD1, MXD4, MXI1, MYB, MYO1G, MYO5C, MYO9B, N4BP2, N4BP2L1, NCF4, NCKAP1L, NCOA7, NCOR2, NENF, NFAT5, NFIL3, NFKBIB, NKAPD1, NOP14, NPW, NR1D2, NRIP1, NT5M, NUP98, OCIAD2, ODC1, OSBP, OSER1, OSGIN2, OSM, PAWR, PAXBP1, PCBD1, PCDH9, PCIF1, PDCD7, PDZD8, PER1, PHACTR4, PHF19, PHF3, PHTF1, PIK3IP1, PIK3R1, PIM1, PLAAT4, PLEKHA3, PLP2, PMAIP1, POLB, POLR1F, POLR2D, POM121, PPA1, PPP1R14B, PPP1R35, PPP2R2D, PPP2R5A, PPP3R1, PPP4R3A, PPP6R1, PRKACB, PRKAR2B, PRKCB, PRKG2, PROM1, PRPS2, PRR7, PRSS57, PSPC1, PTEN, PTGER4, PTP4A1, PTP4A2, PTPMT1, PTPN11, PTPN6, PTPRC, PYGL, QPRT, R3HDM4, RAB11FIP1, RAB11FIP2, RAB21, RAB32, RAB37, RAC2, RANBP9, RAP1GDS1, RASSF1, RB1CC1, RBM38, RBMXL1, RCSD1, REC8, REL, RELB, REST, RFLNB, RGL4, RHOH, RILPL2, RIN3, RIOK3, RIPK2, RIPOR2, RNASEH2B, RNF103, RNF125, RNF130, RNF168, RNF220, RUNX1, RUNX3, S100A4, S1PR4, SAMD1, SAP30, SATB1, SDE2, SELL, SEPTIN6, SERAC1, SERTAD2, SETD2, SETD7, SH3GLB2, SIK3, SKI, SLC25A28, SLC25A29, SLC25A33, SLC35E1, SLC37A1, SLC66A2, SLK, SLU7, SMAP2, SMARCD2, SMCHD1, SMIM24, SMIM3, SOCS1, SOD2, SORL1, SP3, SPEN, SPI1, SPIN1, SPINK2, SPN, SRGN, SSBP4, STAT5A, STK11, STK17A, STK17B, STK26, STMN3, STT3B, SUCO, SUN2, SUPV3L1, SUZ12, SYK, SYNGR1, SYNJ2, SYTL1, TAF10, TAMALIN, TAOK3, TAPT1, TBC1D10C, TCOF1, TENT5A, TESPA1, TET2, TFDP2, TFEC, TFRC, TGFBRAP1, THAP12, THEMIS2, TIMM23B, TLE5, TLK2, TMEM220, TMEM238, TMIGD2, TNFAIP3, TNFAIP8, TNFSF13B, TOP1MT, TP53BP2, TRABD, TRAPPC10, TRAPPC2, TRIM24, TRIM28, TRMT1, TRPS1, TSLIG3B, TSPAN32, TSTD1, TXNL4A, UBAC1, UBALD2, UBE2M, UBE2S, UBR5, UCP2, ULK4, UNK, URI1, USF2, USP12, USP15, USP36, USP6NL, UTP23, VEGFB, VMA21, VPS51, WAS, WHAMM, WTAP, XPNPEP3, XPOT, YBX3, YJU2, YPEL3, YRDC, ZBED3, ZBTB16, ZBTB21, ZBTB43, ZBTB7A, ZDHHC2, ZFP91, ZNF136, ZNF254, ZNF331, ZNF350, ZNF639, ZNF669, ZNF787, ZNRF1, ZRANB1

Column: mmc7.xlsx-cl20_eFL_vs_other_tissues-Supplemental_Table_6_Significantly_upregulated_genes_for_each_tissue_per_cluster_related_to_STAR_Methods_Quantification_and_Statistical_Analysis
Genes (115): AAR2, ACY3, ADISSP, AIMP2, ALG8, ALKBH3, ARHGEF39, ARMC6, ARV1, ASCC2, ASF1A, BANK1, BCAT1, BIN1, BIN3, BOLA1, BRF2, C14orf119, CACNA2D3, CCAR2, CCSER2, CD180, CDKAL1, CENPP, CHLSN, COQ5, CSE1L, CSF1R, CTNNA1, DCAF12, DCPH1, DCTN5, DNAAF2, DNAJA3, DNASE1L3, DRG2, DTX2, DVL2, EGFL7, EIF2B5, EMG1, ETFRF1, EXOSC5, FANCL, FLAD1, GGPS1, GNG11, GTF2E2, H2BC15, HBA2, HBG2, HMGCL, HMOX2, ID3, IGF2BP1, IGF2BP3, IL6R, INKA1, ISG15, ITM2A, IVD, JUP, LSG1, LYRM7, MAP1S, MDK, MEST, MFAP1, MLST8, MPV17, MRPL10, MRPL32, MRPL49, MRPS27, MS4A7, NAA60, NAT9, NEK6, NMRAL1, NPRL3, NSUN2, PHF23, PIK3CD, PLAA, PPIL1, PTCRA, RANBP3, RARS2, RGS14, RNF34, RPP25L, RXRB, SAAL1, SCO1, SERPINF1, SERPING1, SH2D3C, SIT1, SLA, SLC33A1, SLC35B2, SLC35B3, SOAT1, SPSB2, TBC1D10C, THG1L, TMEM60, TNPO3, UBIAD1, UMPS, UNG, ZMYM3, ZNF296, ZNF84, ZW10

Column: mmc7.xlsx-cl20_FL_vs_other_tissues-Supplemental_Table_6_Significantly_upregulated_genes_for_each_tissue_per_cluster_related_to_STAR_Methods_Quantification_and_Statistical_Analysis
Genes (39): ANAPC10, AP3M1, ATG4C, BET1, C1QTNF4, CD79B, COQ5, CREM, DSCC1, DUSP2, FASTKD4, FBLN1, GNG11, HOPX, HSPA1A, IER3, IFTAP, INKA1, ISG15, LY6E, METTL3, MRPL30, MRPL50, MRPS18A, MS4A1, NIT1, PLIN2, PPP5C, PSEN1, REEP4, RPUSD3, SARNP, SIT1, SMG9, STAMBP, TIFAB, TOB2, ZCCHC9, ZNF296

Column: mmc7.xlsx-cl20_FBM_vs_other_tissues-Supplemental_Table_6_Significantly_upregulated_genes_for_each_tissue_per_cluster_related_to_STAR_Methods_Quantification_and_Statistical_Analysis
Genes (57): ALG13, ATF3, BCL3, BIRC2, CCL3, CCL4, CCL4L2, CD79B, CD83, CDKN1A, CSRNP1, CXCL8, DDIT3, DNAJB9, DPH3, DUSP2, GNG11, H2AC6, H2BC11, H2BC5, H3C10, HEXIM1, HSPA1A, ID1, IFIT2, ISOC1, ITM2A, KDM6B, KLF2, KLF4, LMNA, MARCKS, MID1IP1, MKNK2, MS4A1, NDUFAF1, NEK8, NEU1, NINJ1, PLK3, PNO1, RALGDS, RELB, RGCC, SERPINF1, SERTAD1, SIT1, SKIL, TNFAIP3, TNFRSF17, TOB1, TOB2, UBAP1, VCPKMT, ZC3H12A, ZCCHC10, ZFP36L1

Column: mmc7.xlsx-cl20_PBM_vs_other_tissues-Supplemental_Table_6_Significantly_upregulated_genes_for_each_tissue_per_cluster_related_to_STAR_Methods_Quantification_and_Statistical_Analysis
Genes (321): AAK1, ABHD15, ABHD17A, ABHD2, ACSL4, ADCK2, ADNP, AFF1, AGFG1, AGPAT5, AGTPBP1, AHCTF1, AHCYL1, AKNA, AKR1C3, AKT1, ALCAM, ANGEL2, ANKRD17, ANKRD44, ANXA2, AP1S1, API5, ARFGEF1, ARHGAP26, ARL2, ARL8A, ASPH, ATL3, ATM, ATP23, ATP2B4, ATP6V0A2, AVEN, B3GALT6, BAHCC1, BCL2, BCL7C, BICD2, BLTP2, BRCC3, BTBD6, BUB1B, C15orf61, C1GALT1C1, C1orf21, CAST, CCDC152, CCNE2, CCNY, CCP110, CCSAP, CD59, CD84, CEP128, CEP192, CEP55, CEP97, CERK, CFAP97, CHD3, CHPT1, CIITA, CIT, CLASP2, CLEC12A, CLPTM1L, CLTC, CNOT11, COPG1, COPRS, CPT1A, CRTAP, CRYBG3, CSNK1G2, CSNK2A2, CTBS, CTDSP1, CUL4B, DACH1, DAPP1, DDX11, DDX42, DENND1B, DESI2, DHTKD1, DLG1, DNM2, DNTT, DOCK10, DOCK11, DPP9, DUS1L, E2F7, E2F8, ECI1, EIF4G3, EPS15, ERAP1, ERBIN, ESYT2, ETS1, EXOC4, EXOC5, EXOSC6, FAM120A, FAM13B, FAM89B, FANCA, FANCD2, FBXO9, FCER1A, FCRLA, FHL1, FKBP11, FKBP5, FLNA, FLNB, FLT3, FLYWCH2, FRYL, FUT7, GALNT1, GALNT7, GOLGA2, GOLIM4, GRK6, GSK3A, GSPT1, GTF2H3, GTPBP6, GXYLT2, H1-1, H2AC16, HDGFL2, HIP1, HLA-DQA1, HLA-F, HRAS, HSDL2, HUWE1, IBTK, ICAM2, ICMT, IFI27L2, IGF2R, IL16, IL18, IMPA2, INCENP, INIP, INO80, INTS1, ITPR2, KCTD20, KIAA0930, KIAA2013, KIDINS220, KLF16, KMT2B, KNTC1, LAIR2, LCORL, LIMD1, LNPEP, LPGAT1, LRRC75A, LY86, LZTFL1, MALT1, MAN1A1, MAP4, MARCHF2, MARCHF9, MARK3, MBD2, MBD3, MBP, METRNL, MGA, MGAT4B, MGLL, MIB1, MMP24OS, MPND, MSANTD3, MSL1, MSRB2, MSRB3, MT-ATP8, MT-ND6, MTA2, MTR, MYLK, MYO9A, MYO9B, NCOA1, NDN, NFIC, NSMCE3, NT5DC2, NUP214, NUP98, ORAI2, OSBP, PACS2, PARN, PARP4, PCNX4, PDE7A, PECAM1, PHACTR2, PHC2, PITPNA, PKNOX1, PKP4, PLCB1, PLEKHA3, PLPP5, PLXNB2, POGLUT3, POLK, PPP1R35, PPP2R3B, PRKAR2B, PTPN11, PTPRA, PURA, PUS7L, R3HDM1, R3HDM2, RALGAPA2, RALGPS2, RAP1GAP2, RASSF2, RBL2, RBM15B, RETREG2, RFC3, RNF166, RNGTT, RNPEPL1, ROCK2, RPAP2, RPP25, RRP36, RUFY1, RUFY3, S100A10, S100A11, S1PR4, SAMD1, SCRN1, SDK2, SERINC2, SERPINB8, SH3GLB2, SHQ1, SIPA1, SLC25A28, SLC38A10, SLC4A7, SLC66A2, SLF2, SMAD2, SMAD3, SMAP2, SMG1, SPATS2L, SPTBN1, SPTLC2, SRBD1, STAT1, STK11, STK24, TAOK1, TAP2, TASOR, TBC1D10B, TBC1D9B, TCF12, TCF19, TDP1, THAP12, TIMP2, TMEM131, TMEM238, TMEM33, TRADD, TRIOBP, TRPM7, TSPO, TSR3, TTL, UBAC1, UBR4, UGGT1, UNC93B1, URI1, USP33, VAV3, VKORC1L1, VPS41, VPS53, WASF1, WDFY4, WNK1, YPEL3, ZBED4, ZBTB20, ZBTB7A, ZDHHC17, ZDHHC2, ZFX, ZNF106, ZNF37A, ZNF414, ZNF609, ZNF652, ZNF787, ZNRF2

Column: mmc7.xlsx-cl20_ABM_vs_other_tissues-Supplemental_Table_6_Significantly_upregulated_genes_for_each_tissue_per_cluster_related_to_STAR_Methods_Quantification_and_Statistical_Analysis
Genes (273): ABCG1, ACBD5, ADNP2, AKAP8L, ANKHD1, ANKRD13A, AP1G1, ARHGAP26, ARHGAP5, ARK2N, ARL8A, ARMH3, ARRDC3, ASB8, ATAD2B, ATF3, ATG13, ATOSA, ATP11B, ATP13A3, B3GNT7, BACH1, BCAR3, BCR, BEX2, BRD1, CAB39, CASP8, CCDC6, CCDC88C, CCNE1, CDC14A, CDC7, CEP85L, CHD6, CLEC2B, COG3, CORO7, CREB3L2, CREBBP, CREBRF, CRKL, CSF2RB, CSGALNACT2, CSNK1E, CTDSP2, CTU1, CXorf38, CYP46A1, CYTIP, DENND4C, DST, DTL, DTX4, DUS3L, DUSP5, DYNC1LI2, DYRK1A, E2F1, EDRF1, EIF5AL1, EPC2, ESCO1, EXT1, FAM228B, FAM76B, FAM91A1, FBRSL1, FBXO3, FBXO33, FBXO42, FBXW4, FBXW7, FERRY3, FHIP2A, FOSL2, FOXN2, GAB1, GAB2, GABPB1, GADD45A, GALNT2, GALNT3, GIGYF1, GNA12, GXYLT2, HAUS3, HBB, HBP1, HELZ, HES6, HIVEP1, HOXA10, HTT, ICE1, IER5, IFT57, IL10RA, IL17RA, IL18, IL6ST, INO80, IRF4, JOSD1, KAT7, KCNK17, KDM2B, KDM3A, KLF16, KLF3, KLF9, KLHL24, LMO2, LPIN2, LRRC37B, LRRC75A, LRRC8A, MAML3, MAPK3, MAPK8, MBTPS1, MCPH1, MED13, MED15, MED23, MED26, METTL14, MEX3C, MGAT4A, MOB1B, MSL2, MXD1, MXD4, N4BP2L1, NAA16, NECAP1, NECTIN1, NFAT5, NFIL3, NFKBIB, NOL12, NR2C1, NRF1, NSMF, NUP153, ORC1, OSGIN2, PALD1, PCGF5, PCIF1, PCNX1, PDE4B, PDGFC, PHC3, PHF12, PIAS2, PICALM, PIK3CA, PLAA, PLAUR, PLEKHM2, PNPLA2, POM121, PPM1A, PPP1R9B, PPP3CC, PRKAR2B, PROC, PTBP2, PTMS, PXK, RAB11FIP2, RAB22A, RAB34, RANBP9, RAP2B, RAP2C, RASSF5, RBM34, RBM48, RBMXL1, RC3H2, RCL1, RELL1, RFTN1, RHOBTB3, RIPK2, RIT1, RLF, RNF125, RNF139, RNF166, RNF38, RP9, RPS6KB1, RREB1, RUFY2, S100A10, SEC14L1, SECISBP2L, SELENOO, SERINC1, SETD7, SH3BP5, SH3GLB2, SLC2A1, SLC9A7, SLC9D1, SMAD3, SMG6, SMIM13, SNRK, SPATS2L, SPRED2, SSX2IP, ST3GAL5, STAT3, STRN4, STX12, TAF1, TAMALIN, TAPT1, TBC1D2B, TET2, TFIP11, TGFBR1, TGFBRAP1, THAP12, THEMIS2, THUMPD2, TIMP2, TLE3, TLK2, TMEM170B, TMEM245, TNFRSF1B, TNKS, TOR1AIP2, TP53BP2, TRAK1, TRAPPC10, TSLIG2, TSPYL2, UBE2H, UBE2Q2, UBL3, UBR5, UNK, USF3, USP3, USP38, USP6NL, UTY, VASH2, WDR26, WHAMM, ZBTB7A, ZC3HAV1, ZDHHC7, ZEB1, ZFAND2A, ZFY, ZGRF1, ZNF217, ZNF350, ZNF407, ZNF43, ZNF655, ZNF711, ZNF766, ZNF787, ZNF92, ZRANB1

Column: mmc4.xlsx-Supplemental_Table3-Unnamed_3
Caption: 1B. The y axis represents a curated list of hematopoietic lineage-specific gene sets (see **Table S3**)  Table S3. Gene sets from previous studies relevant to hematopoiesis, related to Figure 1
Genes (63): AHSP, ALB, ASPNAT, AVP, AZU1, C1QB, C1QC, C4A, CA1, CD1C, CD9, CHST2, CLC, CLEC10A, CRIP3, CTSG, DCANP1, DLK1, DNTT, ELANE, EPOR, FAM178B, FCN3, GP1BB, GZMB, HBB, HBD, HBG1, HLA-DPB1, IGLL1, IL32, IL7R, IRF8, ITGA4, ITGA5, ITGAD, JCHAIN, KLF1, LTA, LYZ, MARCHF8, MPEG1, MPIG6B, MPO, NKG7, PF4, PPP1R14C, PRG2, PRKAA2, PRTN3, S100A8, S100A9, SELL, SPINK2, SPN, TCL1A, TGM2, TK1, TPSB2, TRIB2, UBE2C, VCL, VPREB1

Column: mmc4.xlsx-Supplemental_Table3-Unnamed_4
Caption: 1B. The y axis represents a curated list of hematopoietic lineage-specific gene sets (see **Table S3**)  Table S3. Gene sets from previous studies relevant to hematopoiesis, related to Figure 1
Genes (66): ABCA1, AHSP, AKAP12, APOA2, AZU1, C1QA, C1QC, C1QTNF4, CCR9, CD24, CLC, CLEC10A, COLEC11, CRHBP, CSF1, CYP27B1, DHRS9, DNTT, E2F8, EGR1, ELANE, FAM219B, FBXW7, FCER1G, FYB1, HBB, HBG2, HDC, HLA-DPA1, HMGB2, HRH3, HTRA3, ITGAM, ITGAX, JCHAIN, KLF1, KLRB1, LTB, LYZ, MCM5, MLLT3, MS4A3, MYC, NCOR2, PF4, PLEK, PLK1, PPBP, PRDX2, PRTN3, RNASE2, RRM2, S100A8, SACK1D, SCT, SHE, SMIM24, SPINK2, SPTBN2, TBCD, TMEM53, TMEM92, TPSAB1, UBXN10, VPREB1, VPREB3

Column: mmc4.xlsx-Supplemental_Table3-Unnamed_5
Caption: 1B. The y axis represents a curated list of hematopoietic lineage-specific gene sets (see **Table S3**)  Table S3. Gene sets from previous studies relevant to hematopoiesis, related to Figure 1
Genes (64): ABCA10, ABI3BP, AGPS, AIRE, ANXA2, APOA1, ATP8B4, AZU1, BACE2, C1QA, C1QB, CA1, CA9, CAP1, CAVIN1, CCL4, CD22, CD24, CD3D, CD52, CD79A, CD79B, CDC20, CDK1, CDS1, CEBPD, CLEC1B, CPA3, CYTL1, EBF1, ELANE, FCER1A, GP9, HBA2, HBD, HBM, HDC, HLA-DPB1, HLA-DQB1, HLF, HRH1, IFIT1B, IRF7, IRF8, ITGA2B, ITGAD, ITGAM, JCHAIN, KLF1, KRT1, LMNA, MPO, MYC, NRXN2, PCNA, PRG2, PRTN3, S100A12, S100A9, SLC40A1, SPARC, SPINK2, TFR2, TGFBI

Column: mmc4.xlsx-Supplemental_Table3-Unnamed_6
Caption: 1B. The y axis represents a curated list of hematopoietic lineage-specific gene sets (see **Table S3**)  Table S3. Gene sets from previous studies relevant to hematopoiesis, related to Figure 1
Genes (64): ABCA2, ADA, AFP, ALOX5, BLNK, CCNA1, CD36, CD5L, CFD, CNRIP1, CSF2RA, CSF2RB, CSTA, CTSG, DCN, DNASE1L3, ELANE, FCER1A, GP9, GZMA, HBA1, HBD, HBG1, HBZ, HHIP, HLA-DRA, HMOX1, HOPX, IL1B, IRF7, ITGAD, ITGAX, KLRB1, KPNA2, LIF, LMO4, LOX, LTB, LTC4S, MME, MMEL1, MPEG1, NUSAP1, PKIG, PLAC8, PRSS1, PRSS57, PRTN3, RAP1B, RETN, REXO2, RFX3, RNF182, S100B, SAMD15, SELENOM, TFR2, TSPOAP1, TYMS, UBE2C, VPREB1, VPREB3, VWF, ZCCHC7

Column: mmc4.xlsx-Supplemental_Table3-Unnamed_7
Caption: 1B. The y axis represents a curated list of hematopoietic lineage-specific gene sets (see **Table S3**)  Table S3. Gene sets from previous studies relevant to hematopoiesis, related to Figure 1
Genes (68): ABCA9, ADAM10, ANXA1, APOE, ARHGEF7, ART1, ASF1B, BACE2, BLVRB, C1QTNF4, CCDC50, CCN2, CCNB1, CD34, CD74, CDH1, CMC1, CNRIP1, CRHBP, CSF2RB, CST7, CTNNBL1, CTSG, DEGS2, DNTT, ELANE, FAM47E, FCER1G, FCN1, FEN1, GATA2, H4C3, HBA1, HBG2, HLA-DRB1, HPGDS, IGFBP3, IGLL1, IL5RA, IL7R, ITGAV, KCNE5, KCNH2, LGALS1, LGMN, LIPA, LTB, LTC4S, LYZ, MPO, MS4A1, MS4A7, MT1G, OIT3, PLEK, PRKAR2B, RNF157, RPL22L1, SELP, SHD, SLC52A3, SPINK2, SRGN, UBE2C, VPREB3, ZCCHC7, ZNF70, ZWINT

Column: mmc4.xlsx-Supplemental_Table3-Unnamed_8
Caption: 1B. The y axis represents a curated list of hematopoietic lineage-specific gene sets (see **Table S3**)  Table S3. Gene sets from previous studies relevant to hematopoiesis, related to Figure 1
Genes (65): ABCC8, ADCYAP1, AKAP12, APOC1, APOE, ARPP21, BGN, BIRC5, BLNK, CCDC50, CCL22, CCL3, CD79A, CD79B, CFD, CSF1R, CSF2RA, CTNNBL1, FCER1A, FREM1, FUT6, G0S2, GATA2, GYPA, HBA2, HBM, HBZ, HLA-DPA1, HLA-DQA1, HLA-DRB1, HMOX1, HOPX, HPGD, HSPB1, ITGAM, KCNH2, LTB, LYST, MCM2, MDK, MT1H, MYBL2, MZB1, NTS, PLAC1, PLIN2, PRSS57, PSRC1, PTGR3, RAMP1, RAP1GAP, RNASE3, RRM2, SAMHD1, SCN3A, SELP, SLC40A1, SPHK1, SRGN, TCL1A, TENT5A, TLCD2, TMSB4X, VPREB1, WT1

Column: mmc4.xlsx-Supplemental_Table3-Unnamed_9
Caption: 1B. The y axis represents a curated list of hematopoietic lineage-specific gene sets (see **Table S3**)  Table S3. Gene sets from previous studies relevant to hematopoiesis, related to Figure 1
Genes (67): ABCD1, AHSG, AKR7L, ALOX5AP, ALYREF, AVPR1B, BIRC5, C1QTNF4, CD3E, CD79A, CD99, CLEC11A, CMTM5, CNRIP1, CST3, CST7, CXCL8, DDIT4, DEPP1, DMKN, FGF23, FOLR2, GASK1B, HBG2, HBM, HLA-DQA1, HLA-DRB5, HS3ST1, IFNG, IGFBP2, IRF8, ITGAD, KCNE5, KLF1, LGALS1, LGALS9, LGMN, LST1, LTC4S, LYNX1, MCM4, MS4A2, NAA38, PDLIM1, PLK2, PNP, PRDX2, PRPF39, RBP1, RBPMS, RHAG, RHEX, RNASE2, RNASE3, RTN4, RXFP1, SEL1L3, SELL, SEMA3C, SLC25A37, SPNS3, STMN1, SYT1, TPX2, TRIB2, TSPOAP1, VPREB3

Column: mmc4.xlsx-Supplemental_Table3-Unnamed_10
Caption: 1B. The y axis represents a curated list of hematopoietic lineage-specific gene sets (see **Table S3**)  Table S3. Gene sets from previous studies relevant to hematopoiesis, related to Figure 1
Genes (69): ABO, ACP5, AHSP, ALAS2, AMIGO3, ANGPT2, BLVRB, BTK, CCL5, CD37, CD52, CD63, CFP, CST3, CTSG, CYGB, ELANE, FAM178B, FOSB, FTL, GPR183, GYPA, HBZ, HLA-DQB1, HMGA1, HMGB1, HOMER1, IL4R, ITGA2B, LAT2, LILRA4, LYZ, MARCHF1, MBOAT7, MLLT3, MNDA, MS4A3, MS4A6A, MYL4, PCNA, PKMYT1, PLA2G2A, PLA2G5, PRAM1, PRSS3, PRSS57, PTN, PTTG1, RAB32, RNASE2, RRM1, S100A4, SCN1B, SERPINA1, SGO1, SLC40A1, SNX31, SPHK1, TCEAL2, TOP2A, TOPBP1, TP53INP1, TRIP6, TTC22, UBASH3B, UGT2B11, VCAN, VPREB1, XK

Column: mmc4.xlsx-Supplemental_Table3-Unnamed_11
Caption: 1B. The y axis represents a curated list of hematopoietic lineage-specific gene sets (see **Table S3**)  Table S3. Gene sets from previous studies relevant to hematopoiesis, related to Figure 1
Genes (68): ACE2, AHSP, ALAS2, ANKRD18A, ARHGAP6, AVP, BLVRB, CCL3L3, CD14, CD69, CD79B, CD84, CDCA8, CFD, CNRIP1, COL3A1, CSF2RB, CST3, CST7, CTHRC1, CTSB, CXCL3, DHCR24, ENPP3, FCMR, FOXJ1, GJA1, GNB1L, GNLY, H1-3, H4C3, HLA-DRA, HLA-DRB1, HLF, HMGB2, ID3, IGLL1, IL32, ITM2A, KHDRBS1, KIF11, LIMS1, LOXL1, LTB, LTC4S, MAMDC2, MME, MPND, MS4A3, NDC80, NFKBID, NGFR, NLGN1, PAG1, PKLR, PKMYT1, PLEKHG1, PRDX2, RAMP2, RPS3, S100A12, SLC44A1, SLPI, TPM2, TTR, UFM1, UHRF1, UNG

Column: mmc4.xlsx-Supplemental_Table3-Unnamed_12
Caption: 1B. The y axis represents a curated list of hematopoietic lineage-specific gene sets (see **Table S3**)  Table S3. Gene sets from previous studies relevant to hematopoiesis, related to Figure 1
Genes (65): ABHD4, ACP2, ALAS2, APOC3, BLNK, CAMK2D, CCL20, CCNB2, CD244, CD3G, CD52, CD74, CDCA7, CEP55, CKS2, CLDN5, CLEC9A, CLIC1, CNKSR2, CNRIP1, COL23A1, CYGB, EMCN, EML3, FAM43A, FEN1, GATA1, GATA2, GDF10, GINS2, HCK, HDC, HMBS, HMGB2, HOXB5, IGSF6, ILK, KLF1, LDHB, LGALS1, LIME1, LYZ, MARCO, MRPS26, NME4, NRGN, PEG10, PHGDH, PLD4, PLK2, PPP1R14A, PTEN, RNASE2, RNASE3, SAT1, SLC25A37, SLC4A1, SOX4, SPTA1, STMN1, TM4SF1, TSPO, UBASH3B, VWA5A, XCL1
